Paper: PMC3852839
Source: Rummagene, which extracts columns of genes from supplementary tables. Genes are given as human symbols even where the study used another organism, and not in the table's order.

Column: 2043-9113-3-19-S4.xlsx-Sheet1-BONE_Normal
Caption: networks differ between normal and cancer conditions for each tissue (Figures 1, 2, 3, **4**)  Additional file 4List of proteins of molecular complexes in normal and cancer protein interaction networks  Click here for file
Genes (61): CDC23, GLI2, CTNNB1, JUND, PSMD13, RELA, ID3, EIF6, ZEB2, CASP3, NFKBIA, STAT5B, ID2, FOXO1, PSMC1, STAT3, SNCA, CSNK1A1, HGS, DVL1, PTK2, GAS1, PRKACA, FYN, EPOR, JUNB, WNT5A, BRCA1, GIT1, RAB23, AKT1, TGFBR1, HDAC1, SMO, PSMD3, DAP, CCNB1, KPNA2, JUN, ABL1, STAT2, JUP, RPL4, CSNK2B, FOS, RAN, CCND1, DAB2, PSMD1, GRB2, RPL8, ARRB2, VAV1, SMAD3, FZD4, KPNB1, PSMC3, TNIP1, TGFB1, CSK, CSNK1D

Column: 2043-9113-3-19-S4.xlsx-Sheet1-BONE_Cancer
Genes (119): ANAPC4, PSMD3, SMARCC2, PSMD4, TGFBR2, RPL4, SRC, JAK1, TGFB1, CBL, RAC1, CSNK1A1, PSMD1, STAT1, STAT5B, RPL8, FBXW7, ZDHHC16, GRB10, NCOA3, ID3, SUMO1, NCOR1, ID1, TP53, STUB1, NOTCH2, HDAC2, HSPA8, SMARCC1, CTNNB1, CTBP1, FZR1, MAPK3, AKT1, RHOA, ANAPC5, FOXO1, PSMD7, SPEN, ID4, CSNK1D, NCK2, KPNA2, ETS1, HDAC1, CRKL, CCNA2, CDK2, CDK4, WASL, ID2, ACTL6A, KAT2B, FOS, CDC16, TGFB1I1, PIAS1, DVL2, CDC25C, HSP90AA1, PTK2, SP1, EIF6, TCF12, KPNA6, CDK7, RBX1, KRT18, PIK3CD, HES1, FBXW11, SUMO2, APH1A, MYC, SNW1, EPOR, ANAPC2, FYN, CCNB1, PIK3R2, RIPK1, JUNB, MITF, CCNH, DYRK1A, DAXX, SMAD1, ERBB2, SMARCB1, PSENEN, PTPN12, KPNB1, HGS, PSMC3, LYN, MCM7, ABL1, RAN, STAT3, PSMD13, CDKN1A, GRB2, CBLB, SMAD3, SMARCA4, CSK, KITLG, MAML1, FLNA, DVL3, PSMC2, NOTCH3, FADD, CCNB2, RELA, MET, HTT, EPS15

Column: 2043-9113-3-19-S4.xlsx-Sheet1-BREAST_Normal
Genes (104): PRKAR2A, CDC23, PIK3CD, CDC25A, RPSA, CAV1, SNX6, GAB1, CTNNB1, LYN, RELA, KAT2B, PTPN12, CCNB1, CCND1, SMAD1, JAG1, RAN, REL, BCL3, ETS1, FOS, ID2, PRKACA, KPNB1, PSMD12, CRKL, PSMC3, PSMD4, HDAC2, EIF6, SP1, KPNA6, RAF1, ZDHHC16, KPNA2, DAB2, STAT5B, SUMO1, TNIP1, TGFBR1, STAT3, PSEN2, CUL1, STAT2, KRT18, KIT, SMAD4, RPL4, XPO1, APC, PSMD1, CDKN1A, NKIRAS2, SIN3A, PIAS1, HDAC1, TP53, VDR, MAPK1, JUNB, SMAD3, JAK1, STAT1, PARD3, SUMO2, SPEN, PSMD7, SMAD2, DAP, CREB1, MYC, NRAS, CBLB, CASP2, GRB7, STAT5A, PSMC2, PTK2, KRT17, NOTCH2, MAPK3, ABL1, NKIRAS1, PRKCZ, RIPK1, CBL, PSMD3, CDK4, BRCA1, SNX1, APH1A, EGFR, MET, JAK2, KRT7, GRB2, SKP1, MCM7, AKT1, DAXX, CSNK2A1, RPL8, PAX5

Column: 2043-9113-3-19-S4.xlsx-Sheet1-BREAST_Cancer
Genes (177): PKN2, STUB1, CDK7, TP53, KPNA6, RBX1, RBL1, FYN, CDK6, FZR1, FOS, MYB, KPNB1, MEF2C, MAML2, TGFBR1, DYRK1A, BCAR1, SIN3A, AKT1, HES6, STAT3, ANAPC5, YY1, DVL3, CDKN1A, EIF4E, MAML1, NOTCH3, RHOA, GRB7, MYC, CDC25A, APH1A, RPL8, SMAD3, TRAF5, CDK2, HES1, JUP, ATF1, KPNA2, NOTCH2, FOXO3, BCL3, ID4, KRT7, FBXW11, CASP3, TCF12, HDAC1, CSNK1E, TRADD, AXIN1, TRAF1, ANAPC1, SENP2, HSPA8, TEC, FOXO1, SP1, CRKL, PIK3R2, PTPN12, KIT, MET, CASP8, PTK2, PTK6, SUMO2, JAK1, FLNA, CCNB1, JUND, TNIP1, CDC16, ANAPC2, PSMD13, ELK1, MCM5, WASL, PLCG1, PLD2, TGFBR3, CTNNB1, STAT5A, TAB1, PSMC2, JAG2, ZEB2, SMARCA4, ESR1, RAN, ID2, KAT2B, ETS1, NCOA3, TGFBRAP1, CDC23, GRAP, CCNB2, GRB2, SOCS3, HGS, TGFB1, LCK, ID1, ANAPC4, MCM7, CDK4, NKIRAS2, G3BP2, PSMC1, CDC34, PSMD3, PSMD4, MEF2A, JAG1, ERBB2, TAB2, PSMC3, ARRB2, RELA, DAXX, FBL, SMARCB1, APC, PSMD12, ANAPC10, CCND1, NCK2, CASP2, DAP, PSEN1, HIPK2, SMAD2, SPEN, SMAD1, NFKB2, PSMD7, CUL1, STAT1, CSK, CBLB, BTK, MST1R, NKIRAS1, CDC25C, EGFR, SMAD7, KITLG, RPSA, ACTL6A, GRB10, TCF3, PSEN2, CCNH, LYN, PIK3CB, SUMO1, FADD, SMARCC2, AR, ABL1, TGFBR2, CASP9, FBXW7, SALL1, NRAS, ZEB1, KRT18, POLR1A, CBL, SMAD4, PARD3, KRT17, PSMD1

Column: 2043-9113-3-19-S4.xlsx-Sheet1-COLON_Normal
Genes (103): KRT18, STAT5B, JUNB, VDR, PSMD4, RIPK1, CCNB1, BRCA1, WASL, CTBP1, KAT5, KPNA2, BTK, TRADD, HDAC1, GRB2, NOTCH2, CUL1, MAPK3, VANGL2, CRK, RELA, TAB2, PSMD13, RAF1, NKD1, FLNA, GRB10, SMAD4, CDK7, HGS, RPL8, ITGB4, TNIP1, PTK6, STAT2, STAT5A, CBLB, RPSA, CCNB2, CRKL, STAT1, FOS, PTK2, SMARCB1, NCOR1, MYB, RGS16, TRAF2, SKP1, PSMD7, ANAPC2, TP53, PLD1, STAT3, BIRC3, DVL3, ID2, PSMC2, RPL4, CASP2, CDC23, PSMC3, FADD, PSMD3, SMAD2, SNW1, HSP90AA1, HDAC2, TNFRSF1A, SMAD1, ATF3, DAP, CDKN1A, NRAS, DAAM1, ERBB2, ETS1, NFKBIA, MAML1, MYC, MCM5, EIF6, SMARCC2, AKT1, XPO1, ABL1, CTNNB1, PRKCA, IQGAP2, PLD2, KRT8, PSMD1, FOSB, CLTC, RAN, CSK, TGFBR1, CREBBP, SMARCA4, KPNB1, GAB1, SP1

Column: 2043-9113-3-19-S4.xlsx-Sheet1-COLON_Cancer
Genes (177): TGFBR1, TNFRSF11A, TRAF6, SIN3A, CD44, SRC, CDKN1A, TAB3, MAML1, MCM7, APC, NFKBIA, STK11, SMURF1, IQGAP2, RBL2, ANAPC2, GRB7, PSMD12, PTK2, RBX1, TRAF2, SNX6, FYN, MST1R, PIK3R2, NCOA3, RIPK1, DVL3, DAXX, KRT17, SMARCC2, RAF1, NFKB2, DYRK1A, ARRB2, BCAR1, HSPA8, TCF12, STAT1, CTNNB1, EGFR, DOK1, KIT, SMAD7, PSEN1, TP73, PTPN12, DVL2, FBXW7, LCK, PLCG1, RPL4, CBLB, POLR1A, KPNA6, NOTCH1, G3BP2, REL, TGFBR2, CBL, JAK2, HES1, EPOR, BIRC3, CDK7, YY1, TCF3, ID4, PSMD7, ID3, KRT7, AKT1, TGFB1I1, CASP9, NUMBL, NRAS, CASP8, NCK2, PSMC1, ERBB2, PKN1, TRPC4AP, MYC, ANAPC5, CRK, ABL1, FADD, SOS1, DAP, IKBKG, FBL, CSNK1D, KRT18, FLNA, CUL1, GRB2, RHOA, SNX1, NKD1, ADAM10, STAT5A, PSMD1, SMARCB1, ZDHHC16, KPNB1, CCNH, STAT5B, MAP2K3, AXIN1, FZR1, PAPOLA, RAN, CCNA2, DVL1, FGR, TRAF1, BAG4, KRT8, SMAD1, RALBP1, EIF4E, ANAPC4, CCNE1, CSK, ELK1, LYN, TNIP1, CEBPA, CDC25C, BRCA1, TAB2, PTK6, ETS1, KPNA2, JUND, CCNB1, HSP90AA1, JAG2, TNF, NCOR1, CDC42, SMAD3, SHC1, SMARCA4, RELA, FHL2, MYB, PLD1, CCNB2, TNK2, RPSA, MAPK3, TP53, CDK4, CCND1, NOTCH3, SNW1, SMURF2, FBXW11, EPS15, APH1A, SMAD4, HGS, VANGL2, JAK1, TEC, PRKCZ, PSMC2, STAT3, PTEN, CRKL, MET, PSMD13, ID1, KAT5, CSNK1E

Column: 2043-9113-3-19-S4.xlsx-Sheet1-KIDNEY_Normal
Genes (102): PSMD12, MET, PSMC1, PSENEN, CD44, CREBBP, SMAD3, GRB14, TGFB1, MAPK14, CSNK1A1, RAC1, ZDHHC16, SNX6, CRKL, COPS5, PRKCA, GRB10, FLNA, TP53, NOTCH4, FADD, RELA, CTNNB1, PSMD7, DYRK1A, GRB7, EPOR, TNIP1, MCM7, RBL2, CDK2, PIK3CB, PSMD3, CDK6, JAK1, CASP2, CCND1, DVL3, CSNK1D, CCNH, SUMO2, PSMC3, DAB2, GAB1, TRAF1, APH1A, PSMD4, TRADD, CDK7, NOTCH2, MYC, PAPOLA, DVL2, GRB2, MITF, CDC23, MCM5, CLTC, RAF1, HDAC2, DAP, ETS1, KPNA6, HDAC1, STAT1, PTPN12, ID4, ABL1, CASP3, PSEN1, TCF4, FOS, ID3, CDK4, SMAD2, CDC16, EGFR, TRAF6, BCAR1, HES1, STAT5A, SKP1, CASP8, REL, PLD2, HGS, PSMD1, CBLB, COPS3, STAT3, CUL1, NRAS, ID2, RAN, SNX1, KPNA2, TCF12, PSMD13, SUMO1, SMAD4, KPNB1

Column: 2043-9113-3-19-S4.xlsx-Sheet1-KIDNEY_Cancer
Genes (168): TANK, CSK, CCNB1, RPL4, SHC1, SPEN, PTPN12, NOTCH2, NFKBIA, FGR, CBLB, JUNB, MAP2K3, MITF, CCNE1, MAP3K3, STK11, COPS5, CCND1, MAPK3, APC, MCM7, EIF6, KRT17, NOTCH3, HIPK2, TGFBRAP1, MAML1, CD44, MAP2K7, TCF3, EIF4E, AKT1, EPOR, ELK1, SUMO2, GRB10, CTNNB1, JAG1, GRB2, ZDHHC16, NCOA3, FLNA, PSMC1, PSMD1, MYC, CDK7, RPSA, SNW1, NRAS, RELA, CUL1, JUND, TCF4, RBPJ, CDC23, SMAD3, HES1, PSMD13, TRAF5, MCM5, PSMC2, KITLG, PPP2CA, TCF12, TNIP1, CEBPA, STAT5B, ZEB2, CREBBP, GLI1, FOS, SNX1, ETS1, IKBKG, CDK6, CCNA2, TRADD, HTT, SUMO1, GAS1, RELB, JUP, RAN, PSMD3, PRKCZ, CDC16, SMAD4, HDAC2, PIK3CB, PLCG1, TAB1, HDAC1, ERBB2, TGFBR2, CRKL, RHOA, PSMC3, PTK2, TGFB1, PRKCG, BRCA1, CASP3, PRKCA, PSEN2, SRC, TRAF2, SMURF1, TP53, CSNK1D, ATF1, KIT, CTBP1, PSMD7, DOK1, KRT7, DVL2, FBXW11, CSNK1A1, KPNA2, RIPK1, APH1A, SNX6, FBXW7, PAK1, HSPA8, STK36, PSMD4, NCK2, CDC25A, JAK2, WASL, STAT3, PSEN1, KPNA6, DAP, KPNB1, CDK4, SMAD2, DAXX, STAT1, BCAR1, GIT1, MET, G3BP2, FYN, CASP9, SVIL, MAML2, RBL2, SKP2, ID3, HGS, JAK1, LYN, HHIP, FZR1, FADD, PSMD12, ID2, ABL1, PIK3R2, CASP8, CCNB2, FBL, COPS3, TRAF1, TAB2

Column: 2043-9113-3-19-S4.xlsx-Sheet1-Liver_Normal
Genes (93): FBXW11, CTNNB1, HAT1, RPSA, CUL1, JAK1, FBXW7, ID2, NRAS, SMARCC2, CSNK1D, FOS, PSEN1, DCP1A, RBX1, EIF6, FYN, EIF4E, JUND, CDC42, APC, POLR2H, FBL, KRT18, SKP1, CBLB, PSMC1, ELP1, EGFR, POLR2L, SOCS3, RPL4, IKBKB, SMARCC1, DAB2, G3BP2, JAK2, CTBP1, JUNB, CCNB1, KRT7, MAPK14, PSMD12, PIK3R2, CDK2, GRB2, RNF4, MAPK1, YY1, PTK2, ATF1, HES1, CDK7, SP1, PSMC2, ELK1, PSMD13, TCF3, KPNA2, KRT17, RBBP7, SMAD2, RELA, PSMC3, SMARCA4, CCNH, CRK, CSK, CDKN1A, RPL8, CLTC, BTK, HDAC2, CREBBP, STAT1, CCNA2, PSMD1, SIN3A, UBE2E1, TP53, ID3, AKT1, CRKL, MCM7, ID4, STAT3, MCM5, NOTCH2, MYC, CDC16, CDC23, ID1, PSMD7

Column: 2043-9113-3-19-S4.xlsx-Sheet1-Liver_Cancer
Genes (176): SRC, TNIP1, PTK6, MAPK1, PSMD3, PRKCZ, PSMC2, HDAC2, CASP9, STAT5A, AR, RPSA, JUNB, MAP3K3, HES1, PSMD12, STAT5B, CSK, CASP8, CDKN1A, NCK2, SUMO1, G3BP2, FBXW11, CDC25A, VAV1, SUMO2, CDK6, BRCA1, PSMD1, TP53, CDK7, CCND1, ID1, MCM5, ACVRL1, SMAD4, HCK, HGS, HDAC1, FZR1, SMARCB1, DAB2, NOTCH2, PAX5, MAP2K3, APH1A, PTPN12, FADD, NFKB2, TRADD, PRKACA, KRT8, ETS1, STAT2, DLL1, RBX1, CDK2, SALL1, KITLG, JAK1, TCF3, PSEN2, MITF, BTK, PSMD7, ELK1, ANAPC5, ESR1, TAB1, CDC16, MAPK8, JAG2, EIF4E, NCOA3, RPL8, NCOR1, DAP, NRAS, TEC, CDC25C, PIK3R2, GRB7, KIT, TGFBR2, CASP3, NFKBIA, CDC23, KPNA2, ABL1, STAT3, ANAPC4, STAT1, CCNB2, ANAPC2, CCNA2, BAD, CASP2, CCNE1, SMARCC2, MET, ID2, JUN, SIN3A, HES6, EPOR, CCNH, MYOD1, FYN, TGFBR1, SMARCC1, PTK2, CREB1, ZEB2, SMARCA4, FBL, PRKAR2A, ID3, SMURF2, SMAD3, AXIN1, DAXX, HSPA8, SMAD1, SPEN, SOCS3, PSMD4, TAB3, AKT1, CEBPA, JAG1, DVL2, FHL2, GRB10, FGR, FOXO1, DVL3, ACTL6A, LYN, MYC, PSMC1, JAK2, TGFB1, GRB2, SMAD2, CDK4, SOS1, CRKL, EGFR, RBL1, LCK, RIPK1, CTNNB1, ERBB2, RPL4, KRT18, KPNA6, TAB2, PSMC3, BCAR1, CCNB1, PKN1, CBL, CUL1, PSEN1, JUP, NKD1, FBXW7, KPNB1, HTT, CBLB, WASL, KAT2B, SP1, MCM7, JUND

Column: 2043-9113-3-19.nxml--NodeID; 2043-9113-3-19.nxml--Unnamed_0
Caption: correlation among the nodes of the overlapping modules (Tables 10, 11, 12, 13, 14, **15**)  Correlation matrix for normal condition of kidneySTAT5ASMAD2PSMD12NRASID3NCOA3MYCCSNK1DANKRD6KRT7POLR1B
Genes (11): SMAD2, NRAS, KRT7, NCOA3, PSMD12, STAT5A, MYC, CSNK1D, POLR1B, ANKRD6, ID3
